Paper: PMC11372092
Source: Rummagene, which extracts columns of genes from supplementary tables. Genes are given as human symbols even where the study used another organism, and not in the table's order.

Column: 12276_2024_Article_1284.nxml-Table_1-Brain_somatic_SNVs
Genes (6): RGS6, PEAK1, CPAP, DVL1, ERBB3, SLC25A22

Column: 12276_2024_1284_MOESM1_ESM.pdf-14-Unnamed_3
Genes (20): VIL1, LAMB1, RELN, ANK2, KDM6B, NAV2, CTTNBP2, CACNA1H, EP400, CNTN4, SEMA5A, PLXNA4, CTNND2, AVPR1A, TNRC6B, ASXL3, DPP10, CIB2, CACNB2, CUL7
